Gene lists read by software from the paper's tables and supplementary files (Rummagene). Names were converted to human gene symbols, whatever the organism studied; row order is not kept.

Genes (14): APLP1 CCK CDH8 CHL1 KIAA1549L NCAN NPTX1 NPTX2 NPTXR NRCAM OMG PAM PTPRN2 TMEM132D
Column: 13024_2024_Article_705.nxml-Table_2-Amyloid-associated_protein

Genes (49): AGT AMPH APLP1 APOA4 APOE AQP4 ARPP21 C9 CCK CD14 CDH8 CHI3L1 CHIT1 CHL1 CLSTN1 CNP DDAH1 GAP43 GRN IGFBP2 ITIH1 KIAA1549L KNG1 LRG1 MOG NCAN NPTX1 NPTX2 NPTXR NRCAM NRGN OMG PAM PDYN PEBP1 PTPRN2 RPH3A SCG3 SERPINA3 SNCA SNCB SPP1 TMEM132D TNR TPP1 TPPP TREM2 VCAM1 VGF
Column: 13024_2024_705_MOESM1_ESM.docx-0-HGNC_ID

Genes (27): AMPH APLP1 AQP4 ARPP21 CCK CDH8 CHL1 CLSTN1 DDAH1 GAP43 KIAA1549L NCAN NPTX1 NPTX2 NPTXR NRCAM NRGN OMG PAM PEBP1 PTPRN2 RPH3A SNCA SNCB SPP1 TMEM132D VGF
Column: 13024_2024_705_MOESM1_ESM.docx-1-HGNC_ID

Genes (15): AMPH APOE AQP4 ARPP21 CHIT1 DDAH1 GAP43 MOG NRGN PEBP1 RPH3A SNCA SNCB SPP1 TPPP
Column: 13024_2024_705_MOESM1_ESM.docx-2-HGNC_ID

Genes (12): APLP1 CCK CDH8 CHL1 NCAN NPTX2 NPTXR NRCAM OMG PAM PTPRN2 TMEM132D
Column: 13024_2024_705_MOESM1_ESM.docx-3-amyloid_associated_protein

Paper: PMC10863228
